Source: Rummagene, which extracts columns of genes from supplementary tables. Genes are given as human symbols even where the study used another organism, and not in the table's order.

Genes (8): CD80, MAN2A1, ASAP1, VAV2, OR52M1, ANKDD1B, P2RX7, FMN2
Column: main.nxml--Gene_name
Caption: of intergenic areas were validated by targeted DNA methylation sequencing in 298 validation patients (**Table 2**)  The top 10 DMLs between HTPR and non-HTPR patients with clopidogrel therapyANKDD1BASAP1CD80DBH-AS1VAV2FMN2P2RX7OR52M1MAN2A1

Paper: PMC10031538
